Paper: PMC3598237
Source: Rummagene, which extracts columns of genes from supplementary tables. Genes are given as human symbols even where the study used another organism, and not in the table's order.

Column: 1476-511X-11-155.nxml--Gene
Caption: with lipid traits. Results for this analysis are presented in Table 5, 6 and **7**  Within sib pair association statistics for seven SNPs with lead lipid traits after stratifying for fat intakeAPOA5APOBCETPGCKRLDLRLIPCLPL
Genes (7): CETP, GCKR, APOB, LDLR, LPL, LIPC, APOA5
